Paper: PMC4682041
Source: Rummagene, which extracts columns of genes from supplementary tables. Genes are given as human symbols even where the study used another organism, and not in the table's order.

Column: ncomms10001-s2.xlsx-Low-coverage_regions_control-gene
Caption: Supplementary Data 1Gold Set mutations, accuracy of pipelines, pipeline parameter tables, and low coverage regions
Genes (53): GAGE2E AKAP17A VAMP7 MAGEB6 FAM90A7 KRTAP9-6 HFE HLA-DRB5 CD99 USP17L10 ASAH2 ZNF717 SPRY3 RHD VCX ACOT1 PLCXD1 USP17L17 SLC25A6 ASMT GAGE2B WASHC2A FLVCR1 P2RY8 EIF2S2 IL3RA SHOX MRC1 CYP2A6 ASMTL ZBED1 NAIP DHRSX APOOL CT45A6 CNTNAP3 UGT2B17 CYP4F12 CRLF2 POTEH HLA-DQA1 SIRPB1 HLA-DRB1 IL9R CSF2RA FOXD4L6 USP17L8 PPP2R3B HRNR USP17L13 USP17L15 ANKRD36B GTPBP6

Column: ncomms10001-s2.xlsx-Low-coverage_regions_tumor-gene
Caption: Supplementary Data 1Gold Set mutations, accuracy of pipelines, pipeline parameter tables, and low coverage regions
Genes (47): FLVCR1 USP17L10 ASMT CT45A6 MAGEB6 ZBED1 CYP4F12 PLCXD1 DHRSX SPRY3 IL9R PPP2R3B CYP2A6 USP17L8 CD99 SHOX SPAG11B SLC25A6 HLA-DRB1 CRLF2 FOXD4L6 HFE AKAP17A EIF2S2 USP17L13 MRC1 VAMP7 CSF2RA APOOL SIRPB1 ASMTL USP17L17 KRTAP9-6 CNTNAP3 HRNR UGT2B17 GTPBP6 USP17L15 NAIP FAM90A7 ZNF717 RHD HLA-DRB5 IL3RA ANKRD36B P2RY8 ACOT1
